Paper: PMC8314478
Gene lists read by software from the paper's tables and supplementary files (Rummagene). Names were converted to human gene symbols, whatever the organism studied; row order is not kept.

Column: 12915_2021_1081_MOESM1_ESM.xlsx-Supplementary_Table_16-Supplementary_Table_16_Chitinase-like_genes_in_Gonatopus_flavifemur_and_other_species
Caption: We generated Nanopore long reads (**1**)  Additional file 1: Supplementary Table 1. Statistics of Nanopore sequencing. Supplementary Table 2. Statistics of Illumina sequencing. Supplementary Table 3. Statistics of Gonatopus flavifemur genome assembly by Nanopore reads. Supplementary Table 4. Statistics of Gonatopus flavifemur genome assembly after error-corrected by Illumina and Nanopore reads. Supplementary Table 5. Genome size of G. flavifemur estimated by flow cytometry and 17-mer analysis. Supplementary Table 6. The mapping rate with short sequencing reads of Gonatopus flavifemur genome. Supplementary Table 7. Genes in detoxification system and chemoreception system in 13 hymenopterans. Supplementary Table 8. TE sequences in Gonatopus flavifemur and other surveyed species. Supplementary Table 9. Characteristics of DNA TEs in Gonatopus flavifemur. Supplementary Table 10. GO enrichment analysis of Aculeate-specific genes, Biological Process category (padj < 0.05). Supplementary Table 11. GO enrichment analysis of Gonatopus flavifemur special genes. (padj < 0.05). Supplementary Table 12. Genes under positive selection in Gonatopus flavifemur detected by both aBSREL model in HyPhy and branch-site model in PAML. Supplementary Table 13. GO enrichment analysis of Gonatopus flavifemur expanded gene families, Biological Process category (padj < 0.05). Supplementary Table 14. Venom gland-associated genes (VGGs) in Gonatopus flavifemur. Supplementary Table 15. GO enrichment analysis of VGGs in Gonatopus flavifemur, Biological Process category (padj < 0.05). Supplementary Table 16. Chitinase-like genes in Gonatopus flavifemur and other species. Supplementary Table 17. Neprilysin-like genes in Gonatopus flavifemur and other Hymenoptera genomes. Supplementary Table 18. Upregulated genes in the prey-feeding female transcriptomes compared to the sucrose-feeding female transcriptomes. Supplementary Table 19. Yellow genes and expression level in Gonatopus flavifemur. Supplementary Table 20. Downregulated genes in the prey-feeding female transcriptomes compared to the sucrose-feeding female transcriptomes. Supplementary Table 21. GO enrichment analysis of extremely female-biased genes in Gonatopus flavifemur. Biological Process category (padj < 0.05). Supplementary Table 22. GO enrichment analysis of extremely male-biased genes in Gonatopus flavifemur. Biological Process category (padj < 0.05). Supplementary Table 23. Extremely male-biased genes in Gonatopus flavifemur. Supplementary Table 24. Sample information for sequencing used in this study
Genes (7): BAG6 CLIC1 GPANK1 C6orf47 PRB3 SI MSH5
